Paper: PMC7293744
Gene lists read by software from the paper's tables and supplementary files (Rummagene). Names were converted to human gene symbols, whatever the organism studied; row order is not kept.

Column: BMRI2020-9186546.nxml--Symbol; BMRI2020-9186546.nxml--Gene_name
Caption: genes with overall survival of early-stage BLCA patients in both datasets is shown in **Table 2**  Univariate Cox regression analysis of 17 genes and overall survival of BLCA in two databasesHR (95% CI for HR)ATP4ACCDC73CNTNAP4CRB1EWSR1FCGR3BFRYLGDF7GSG1LPRDM14PRKDCRER1SYNPOXKR8ZNF284ZNF680ZNF780B
Genes (17): ATP4A, CCDC73, CNTNAP4, CRB1, EWSR1, FCGR3B, FRYL, GDF7, GSG1L, PRDM14, PRKDC, RER1, SYNPO, XKR8, ZNF284, ZNF680, ZNF780B
